Paper: PMC11477334
Gene lists read by software from the paper's tables and supplementary files (Rummagene). Names were converted to human gene symbols, whatever the organism studied; row order is not kept.

Column: ijms-25-10795.nxml-Table_1-Unnamed_0
Genes (8): ANGPTL6, SHBG, ANGPTL4, SELENOP, LECT2, ANGPTL3, IGF1, FGF21
